Paper: PMC8674919
Source: Rummagene, which extracts columns of genes from supplementary tables. Genes are given as human symbols even where the study used another organism, and not in the table's order.

Column: Table_1.xlsx-Table_S1-HGNC_symbol
Caption: A total of 640 genes were identified to play an important role in maintaining survival of HCC cell lines using CRISPR  Click here for additional data file
Genes (718): A1CF, ABRAXAS1, ABRAXAS2, ACTB, ACTL6A, ACTL6B, ACTR3B, ACTR5, ACTR6, ACTR8, ADNP, AEBP2, AICDA, AIRE, ALKBH1, ANP32A, ANP32B, ANP32E, APBB1, APEX1, APOBEC1, APOBEC2, APOBEC3A, APOBEC3B, APOBEC3C, APOBEC3D, APOBEC3F, APOBEC3G, APOBEC3H, ARID1A, ARID1B, ARID2, ARID4A, ARID4B, ARRB1, ASF1A, ASF1B, ASH1L, ASH2L, ASXL1, ASXL2, ASXL3, ATAD2, ATAD2B, ATF2, ATF7IP, ATM, ATN1, ATR, ATRX, ATXN7, ATXN7L3, AURKA, AURKB, AURKC, BABAM1, BABAM2, BACC1, BAHD1, BANP, BAP1, BARD1, BAZ1A, BAZ1B, BAZ2A, BAZ2B, BCOR, BCORL1, BMAL1, BMI1, BPTF, BRCA1, BRCA2, BRCC3, BRD1, BRD2, BRD3, BRD4, BRD7, BRD8, BRD9, BRDT, BRMS1, BRMS1L, BRPF1, BRPF3, BRWD1, BRWD3, BUB1, CARM1, CBX1, CBX2, CBX3, CBX4, CBX5, CBX6, CBX7, CBX8, CDC6, CDC73, CDK1, CDK17, CDK2, CDK3, CDK5, CDK7, CDK9, CDY1, CDY1B, CDY2A, CDY2B, CDYL, CDYL2, CECR2, CENPC, CHAF1A, CHAF1B, CHD1, CHD1L, CHD2, CHD3, CHD4, CHD5, CHD6, CHD7, CHD8, CHD9, CHEK1, CHRAC1, CHTOP, CHUK, CIRSR, CIT, CLNS1A, CLOCK, CRB2, CREBBP, CSNK2A1, CTBP1, CTBP2, CTCF, CTCFL, CTR9, CUL1, CUL2, CUL3, CUL4A, CUL4B, CUL5, CXXC1, DAPK3, DAXX, DDB1, DDB2, DDX21, DDX50, DEK, DMAP1, DNAJC1, DNAJC2, DND1, DNMT1, DNMT3A, DNMT3B, DNMT3L, DNTTIP2, DOT1L, DPF1, DPF2, DPF3, DPPA3, DPY30, DR1, DTX3L, DZIP3, E2F6, EED, EHMT1, EHMT2, EID1, EID2, EID2B, ELP1, ELP2, ELP3, ELP4, ELP5, ELP6, EMSY, ENY2, EP300, EP400, EPC1, EPC2, ERBB4, ERCC6, EXOSC1, EXOSC2, EXOSC3, EXOSC4, EXOSC5, EXOSC6, EXOSC7, EXOSC8, EXOSC9, EYA1, EYA2, EYA3, EYA4, EZH1, EZH2, FBL, FBRS, FBRSL1, FOXA1, FOXO1, FOXP1, FOXP2, FOXP3, FOXP4, GADD45A, GADD45B, GADD45G, GATAD1, GATAD2A, GATAD2B, GFI1, GFI1B, GLYR1, GSE1, GTF2I, GTF3C4, HASPIN, HAT1, HCFC1, HCFC2, HDAC1, HDAC10, HDAC11, HDAC2, HDAC3, HDAC4, HDAC5, HDAC6, HDAC7, HDAC8, HDAC9, HDGF, HDGFL2, HELLS, HIF1AN, HINFP, HIRA, HIRIP3, HJURP, HLCS, HLTF, HMG20A, HMG20B, HMGB1, HMGN1, HMGN2, HMGN3, HMGN4, HMGN5, HP1BP3, HR, HSPA1A, HSPA1B, HUWE1, IKZF1, IKZF3, ING1, ING2, ING3, ING4, ING5, INO80, INO80B, INO80C, INO80D, INO80E, JADE1, JADE2, JADE3, JAK2, JARID2, JDP2, JMJD1C, JMJD6, KANSL1, KANSL2, KANSL3, KAT2A, KAT2B, KAT5, KAT6A, KAT6B, KAT7, KAT8, KDM1A, KDM1B, KDM2A, KDM2B, KDM3A, KDM3B, KDM4A, KDM4B, KDM4C, KDM4D, KDM4E, KDM5A, KDM5B, KDM5C, KDM5D, KDM6A, KDM6B, KDM7A, KDM8, KEAP1, KMT2A, KMT2B, KMT2C, KMT2D, KMT2E, KMT5A, KMT5B, KMT5C, L3MBTL1, L3MBTL2, L3MBTL3, L3MBTL4, LAS1L, LBR, LEO1, LRWD1, MAP3K7, MAPKAPK3, MASTL, MAX, MAZ, MBD1, MBD2, MBD3, MBD4, MBD5, MBD6, MBIP, MBTD1, MCRS1, MDC1, MEAF6, MECP2, MEN1, MGA, MLLT1, MLLT10, MLLT6, MORF4L1, MORF4L2, MOV10, MPHOSPH8, MRGBP, MSH6, MSL1, MSL2, MSL3, MST1, MTA1, MTA2, MTA3, MTF2, MYBBP1A, MYO1C, MYSM1, NAA60, NAP1L1, NAP1L2, NAP1L4, NASP, NAT10, NBN, NCOA1, NCOA2, NCOA3, NCOA6, NCOR1, NCOR2, NEK6, NEK9, NFRKB, NFYB, NFYC, NIPBL, NOC2L, NPAS2, NPM1, NPM2, NSD1, NSD2, NSD3, NSL1, NUCLEOLIN, OGA, OGT, PADI1, PADI2, PADI3, PADI4, PAF1, PAGR1, PAK2, PARG, PARP1, PARP2, PARP3, PAXIP1, PBK, PBRM1, PCGF1, PCGF2, PCGF3, PCGF5, PCGF6, PCNA, PDP1, PELP1, PHC1, PHC2, PHC3, PHF1, PHF10, PHF12, PHF13, PHF14, PHF19, PHF2, PHF20, PHF20L1, PHF21A, PHF8, PHIP, PIWIL4, PKM, PKN1, POGZ, POLE3, PPARGC1A, PPM1G, PPP2CA, PPP4C, PPP4R2, PPP4R3A, PPP4R3B, PRDM1, PRDM11, PRDM12, PRDM13, PRDM14, PRDM16, PRDM2, PRDM4, PRDM5, PRDM6, PRDM7, PRDM8, PRDM9, PRKAA1, PRKAA2, PRKAB1, PRKAB2, PRKAG1, PRKAG2, PRKAG3, PRKCA, PRKCB, PRKCD, PRKDC, PRMT1, PRMT2, PRMT5, PRMT6, PRMT7, PRMT8, PRMT9, PRPF31, PRR14, PSIP1, RAD51, RAD54B, RAD54L, RAD54L2, RAG1, RAG2, RAI1, RARA, RB1, RBBP4, RBBP5, RBBP7, RBX1, RCC1, RCOR1, RCOR3, REST, RING1, RIOX1, RIOX2, RLIM, RMI1, RNF168, RNF2, RNF20, RNF40, RNF8, RPS6KA3, RPS6KA4, RPS6KA5, RRP8, RSF1, RUVBL1, RUVBL2, RYBP, SAFB, SAP130, SAP18, SAP25, SAP30, SAP30L, SATB1, SATB2, SCMH1, SCML2, SCML4, SENP1, SENP3, SET, SETD1A, SETD1B, SETD2, SETD3, SETD5, SETD6, SETD7, SETDB1, SETDB2, SETMAR, SF3B1, SF3B3, SFMBT1, SFMBT2, SFPQ, SGF29, SHPRH, SIN3A, SIN3B, SIRT1, SIRT2, SIRT6, SIRT7, SKP1, SLF1, SMARCA1, SMARCA2, SMARCA4, SMARCA5, SMARCAD1, SMARCAL1, SMARCB1, SMARCC1, SMARCC2, SMARCD1, SMARCD2, SMARCD3, SMARCE1, SMYD1, SMYD2, SMYD3, SMYD4, SNAI2, SP1, SP100, SP140, SPEN, SPOP, SRCAP, SRSF1, SRSF3, SS18L1, SS18L2, SSRP1, STK4, SUDS3, SUPT16H, SUPT3H, SUPT6H, SUPT7L, SUV39H1, SUV39H2, SUZ12, SYNCRIP, TADA1, TADA2A, TADA2B, TADA3, TAF1, TAF10, TAF12, TAF1L, TAF2, TAF3, TAF4, TAF5, TAF5L, TAF6, TAF6L, TAF7, TAF8, TAF9, TAF9B, TBL1XR1, TDG, TDRD3, TDRD7, TDRKH, TET1, TET2, TET3, TEX10, TFDP1, TFPT, TLE1, TLE2, TLE4, TLK1, TLK2, TNP1, TNP2, TONSL, TOP2A, TOP2B, TP53, TP53BP1, TRIM16, TRIM24, TRIM27, TRIM28, TRIM33, TRRAP, TSSK6, TTK, TYW5, UBE2A, UBE2B, UBE2D1, UBE2D3, UBE2E1, UBE2H, UBE2N, UBE2T, UBN1, UBR2, UBR5, UBR7, UCHL5, UHRF1, UHRF2, UIMC1, USP11, USP12, USP15, USP16, USP17L2, USP21, USP22, USP3, USP36, USP44, USP46, USP49, USP7, UTY, VDR, VPS72, VRK1, WAC, WDR5, WDR77, WDR82, WSB2, YAF2, YEATS2, YEATS4, YWHAB, YWHAE, YWHAZ, YY1, ZBTB16, ZBTB33, ZBTB7C, ZCWPW1, ZFP57, ZGPAT, ZHX1, ZMYM2, ZMYM3, ZMYND11, ZMYND8, ZNF217, ZNF516, ZNF532, ZNF541, ZNF592, ZNF687, ZNF711, ZNHIT1, ZRANB3, ZZZ3

Column: Table_1.xlsx-Table_S2-ABCA1
Caption: A total of 640 genes were identified to play an important role in maintaining survival of HCC cell lines using CRISPR  Click here for additional data file
Genes (199): ABI1, ACVR1B, ACVR2A, ADGRE1, ADM, ADORA2B, ADRM1, AHR, APLNR, AQP9, ATP2A2, ATP2B1, ATP2C1, AXL, BDKRB1, BEST1, BST2, BTG2, C3AR1, C5AR1, CALCRL, CCL17, CCL2, CCL20, CCL22, CCL24, CCL5, CCL7, CCR7, CCRL2, CD14, CD40, CD48, CD55, CD69, CD70, CD82, CDKN1A, CHST2, CLEC5A, CMKLR1, CSF1, CSF3, CSF3R, CX3CL1, CXCL10, CXCL11, CXCL6, CXCL8, CXCL9, CXCR6, CYBB, DCBLD2, EBI3, EDN1, EIF2AK2, EMP3, EREG, F3, FFAR2, FPR1, FZD5, GABBR1, GCH1, GNA15, GNAI3, GP1BA, GPC3, GPR132, GPR183, HAS2, HBEGF, HIF1A, HPN, HRH1, ICAM1, ICAM4, ICOSLG, IFITM1, IFNAR1, IFNGR2, IL10, IL10RA, IL12B, IL15, IL15RA, IL18, IL18R1, IL18RAP, IL1A, IL1B, IL1R1, IL2RB, IL4R, IL6, IL7R, INHBA, IRAK2, IRF1, IRF7, ITGA5, ITGB3, ITGB8, KCNA3, KCNJ2, KCNMB2, KIF1B, KLF6, LAMP3, LCK, LCP2, LDLR, LIF, LPAR1, LTA, LY6E, LYN, MARCO, MEFV, MEP1A, MET, MMP14, MSR1, MXD1, MYC, NAMPT, NDP, NFKB1, NFKBIA, NLRP3, NMI, NMUR1, NOD2, NPFFR2, OLR1, OPRK1, OSM, OSMR, P2RX4, P2RX7, P2RY2, PCDH7, PDE4B, PDPN, PIK3R5, PLAUR, PROK2, PSEN1, PTAFR, PTGER2, PTGER4, PTGIR, PTPRE, PVR, RAF1, RASGRP1, RELA, RGS1, RGS16, RHOG, RIPK2, RNF144B, ROS1, RTP4, SCARF1, SCN1B, SELE, SELENOS, SELL, SEMA4D, SERPINE1, SGMS2, SLAMF1, SLC11A2, SLC1A2, SLC28A2, SLC31A1, SLC31A2, SLC4A4, SLC7A1, SLC7A2, SPHK1, SRI, STAB1, TACR1, TACR3, TAPBP, TIMP1, TLR1, TLR2, TLR3, TNFAIP6, TNFRSF1B, TNFRSF9, TNFSF10, TNFSF15, TNFSF9, TPBG, VIP

Column: Table_1.xlsx-Table_S3-id
Caption: A total of 640 genes were identified to play an important role in maintaining survival of HCC cell lines using CRISPR  Click here for additional data file
Genes (57): ACTB, ACTL6A, ACTR3B, ACTR5, ACTR6, ACTR8, ADNP, AEBP2, ALKBH1, ANP32A, ANP32B, ANP32E, APBB1, APEX1, ARID1A, ARID1B, ASF1A, ASF1B, ASXL1, ATF2, ATN1, ATR, ATXN7L3, AURKA, AURKB, BARD1, BAZ1A, BAZ2A, BCOR, BCORL1, BMI1, BPTF, BRCA1, BRCA2, BRD3, BRD7, BRD8, BRD9, BRDT, BRMS1, BRMS1L, BRPF1, BUB1, CARM1, CBX1, CBX2, CBX3, CBX4, CBX6, CBX8, CDC6, CDC73, CDK1, CDK2, CDK5, CDK7, HDGFL2

Column: Table_1.xlsx-Table_S4-Gene
Caption: A total of 640 genes were identified to play an important role in maintaining survival of HCC cell lines using CRISPR  Click here for additional data file
Genes (9): ANP32B, ASF1A, BCORL1, BMI1, BUB1, CBX2, CBX3, CDK1, CDK5

Column: Table_1.xlsx-Table_S6-id
Caption: A total of 640 genes were identified to play an important role in maintaining survival of HCC cell lines using CRISPR  Click here for additional data file
Genes (50): ABI1, ACVR2A, ADM, ADORA2B, ADRM1, AQP9, ATP2B1, ATP2C1, CCL20, CCR7, CD14, CLEC5A, CSF1, CSF3R, CXCL8, DCBLD2, FFAR2, GNAI3, HBEGF, HIF1A, HPN, HRH1, ICAM1, IFNGR2, IL15RA, IL18RAP, IL7R, IRAK2, ITGA5, LIF, MEP1A, MMP14, NMI, NOD2, OPRK1, P2RX4, PLAUR, PSEN1, PTPRE, RELA, RHOG, RIPK2, SERPINE1, SLC1A2, SLC7A1, SPHK1, SRI, STAB1, TACR3, TLR2

Column: Table_1.xlsx-Table_S7-Gene
Caption: A total of 640 genes were identified to play an important role in maintaining survival of HCC cell lines using CRISPR  Click here for additional data file
Genes (18): ADM, ADRM1, ATP2C1, CCL20, CSF3R, GNAI3, HBEGF, HPN, IL15RA, IL18RAP, IL7R, MEP1A, NOD2, OPRK1, PSEN1, SRI, TACR3, TLR2

Column: Table_1.xlsx-Table_S8-id
Caption: A total of 640 genes were identified to play an important role in maintaining survival of HCC cell lines using CRISPR  Click here for additional data file
Genes (635): AARS1, ABCB7, ABCE1, ACTL6A, ACTR10, ACTR2, AFG2B, AFG3L2, AIRIM, ALG11, ALG13, ALG2, ANAPC1, ANAPC10, ANAPC11, ANAPC2, ANAPC4, ANKLE2, AQR, ARCN1, ARIH1, ARL2, ARMC7, ATP2A2, ATP6V0B, ATP6V0C, ATP6V1A, ATP6V1B2, ATP6V1E1, ATP6V1F, ATP6V1G1, ATR, AURKB, BANF1, BCL2L1, BIRC5, BOP1, BRF1, BRF2, BUB1B, BUB3, BUD31, BYSL, CACTIN, CAPZB, CARS1, CCNA2, CCNK, CCT2, CCT3, CCT4, CCT5, CDC123, CDC16, CDC20, CDC23, CDC27, CDC37, CDC45, CDC5L, CDC6, CDC7, CDCA5, CDCA8, CDK1, CDK7, CDK9, CDT1, CENATAC, CENPK, CENPN, CENPW, CHAF1B, CHD4, CHEK1, CHERP, CHMP2A, CHMP6, CIAO1, CKAP5, CLNS1A, CLP1, CLTC, CNOT3, COPA, COPB1, COPB2, COPE, COPG1, COPS5, COPS6, COPZ1, CPSF1, CPSF2, CPSF3, CPSF4, CRCP, CRNKL1, CSE1L, CTCF, CTDP1, CWC22, DAD1, DARS1, DBR1, DCTN5, DDB1, DDX10, DDX18, DDX20, DDX41, DDX42, DDX47, DDX49, DDX54, DDX55, DDX56, DHDDS, DHX15, DHX33, DHX37, DHX8, DKC1, DMAP1, DNAJC17, DNM2, DONSON, DPAGT1, DTL, DUT, DYNC1H1, DYNC1I2, DYNLRB1, ECD, EEF1A1, EEF2, EFTUD2, EIF1AD, EIF1AX, EIF2B2, EIF2B3, EIF2B4, EIF2S1, EIF2S3, EIF3A, EIF3B, EIF3D, EIF3E, EIF3F, EIF3G, EIF3I, EIF4A1, EIF4A3, EIF5, EIF6, EPRS1, ERCC3, ERH, ESPL1, ETF1, EXOSC2, EXOSC4, EXOSC6, EXOSC8, FARSB, FAU, FBL, GAPDH, GEMIN5, GINS1, GINS2, GINS4, GNL2, GNL3, GPN1, GPN2, GPN3, GRPEL1, GSPT1, GTF2A2, GTF2B, GTF2E1, GTF3A, GTPBP4, GUK1, H2BC11, H2BC15, H3C13, HARS1, HAUS1, HAUS4, HAUS5, HAUS6, HAUS7, HCFC1, HEATR1, HINFP, HMGCS1, HNRNPC, HNRNPK, HSPA9, HSPD1, HSPE1, HYOU1, IARS1, IGBP1, IK, ILF3, IMP3, IMP4, INCENP, INTS3, INTS4, INTS9, IPO13, ISCU, KANSL3, KARS1, KAT8, KIF11, KIF23, KPNB1, LARS1, LONP1, LRR1, LSG1, LSM2, LSM3, LSM4, LSM7, LSM8, LUC7L3, LYRM4, MAD2L1, MAK16, MASTL, MCM2, MCM3AP, MCM4, MCM5, MCM6, MCM7, MDN1, MED11, MED14, MED28, MED30, MED4, MED6, MED8, MFAP1, MMS22L, MTBP, MTOR, MYC, NAA50, NAPA, NARS1, NAT10, NCAPG, NCBP1, NCBP2, NDC80, NEDD1, NEDD8, NELFB, NFS1, NIFK, NIP7, NOC4L, NOL10, NOL6, NOP16, NOP2, NOP56, NOP58, NPIPA5, NPLOC4, NSA2, NSF, NUDT21, NUF2, NUP133, NUP160, NUP85, NUP88, NUP93, NUS1, NUTF2, NVL, NXF1, OGT, ORC6, OSGEP, PABPN1, PAFAH1B1, PAM16, PCBP1, PCBP2, PCID2, PCNA, PDCD11, PDRG1, PES1, PFDN2, PFDN6, PHB1, PHB2, PHF5A, PKMYT1, PLK1, PLK4, PMF1, PMPCA, PMPCB, POLA2, POLD1, POLD3, POLE, POLE2, POLR1A, POLR1B, POLR1C, POLR1F, POLR2B, POLR2C, POLR2D, POLR2E, POLR2F, POLR2G, POLR2H, POLR2I, POLR2K, POLR2L, POLR3A, POLR3B, POLR3H, POLR3K, POP5, PPAN, PPIL2, PPP1R10, PPP1R8, PPWD1, PRC1, PRELID1, PRIM1, PRMT1, PRMT5, PRPF19, PRPF31, PRPF38A, PRPF38B, PRPF4, PRPF6, PRPF8, PSMA1, PSMA2, PSMA3, PSMA4, PSMA5, PSMA6, PSMA7, PSMB1, PSMB2, PSMB3, PSMB4, PSMB5, PSMB6, PSMB7, PSMC2, PSMC3, PSMC4, PSMC5, PSMC6, PSMD1, PSMD11, PSMD12, PSMD13, PSMD14, PSMD2, PSMD3, PSMD4, PSMD6, PSMD7, PSMG4, PTPN23, PUF60, PWP2, RABGGTA, RABGGTB, RACGAP1, RAD21, RAD51, RAE1, RAN, RANGAP1, RBBP4, RBBP5, RBM14, RBM17, RBM22, RBM25, RBM39, RCC1, RFC2, RFC3, RFC5, RNGTT, RNPC3, RPA1, RPA2, RPA3, RPAIN, RPAP1, RPL10A, RPL11, RPL12, RPL13, RPL14, RPL15, RPL17, RPL18, RPL18A, RPL19, RPL23, RPL23A, RPL24, RPL26, RPL27, RPL27A, RPL3, RPL30, RPL31, RPL32, RPL34, RPL35, RPL36, RPL37, RPL37A, RPL38, RPL4, RPL5, RPL6, RPL7, RPL7A, RPL8, RPLP0, RPLP1, RPLP2, RPP21, RPS11, RPS12, RPS13, RPS14, RPS15, RPS15A, RPS16, RPS18, RPS19, RPS2, RPS20, RPS23, RPS24, RPS27A, RPS28, RPS29, RPS3, RPS4X, RPS5, RPS6, RPS7, RPS8, RPS9, RPSA, RRM1, RRM2, RRN3, RRP12, RRS1, RSL1D1, RSL24D1, RUVBL1, RUVBL2, SACM1L, SAE1, SAP18, SAP30BP, SART3, SBDS, SBNO1, SDE2, SEC13, SEC61A1, SF1, SF3A1, SF3A2, SF3A3, SF3B1, SF3B2, SF3B3, SF3B4, SF3B5, SF3B6, SFPQ, SKP1, SLC39A7, SLU7, SMC1A, SMC2, SMC3, SMC4, SMG1, SMG6, SMU1, SNAPC1, SNAPC2, SNAPC3, SNAPC4, SNAPC5, SNRNP200, SNRNP25, SNRNP27, SNRNP35, SNRNP70, SNRPA1, SNRPB, SNRPD1, SNRPD2, SNRPD3, SNRPE, SNRPF, SNRPG, SNW1, SOD1, SPC24, SPC25, SPDL1, SRBD1, SRP19, SRP54, SRP72, SRSF1, SRSF2, SRSF3, SRSF7, SS18L2, SSRP1, SSU72, STX5, SUPT16H, SUPT5H, SUPT6H, SYMPK, SYS1, TAF6, TANGO6, TARS1, TBL3, TCP1, THAP1, THOC2, THOC3, TICRR, TIMELESS, TIMM10, TINF2, TNPO3, TOMM22, TOMM40, TONSL, TOP2A, TOP3A, TOPBP1, TRAPPC1, TRAPPC3, TRAPPC8, TRIAP1, TRMT112, TRNT1, TRRAP, TSR1, TSR2, TTC27, TUBB, TUBG1, TUBGCP2, TUBGCP3, TUBGCP4, TUT1, TXN, TXNL4A, U2AF2, U2SURP, UBA1, UBA52, UBE2I, UBE2M, UBL5, UBTF, UGT1A6, UPF1, URB1, USP39, USP5, USPL1, UTP15, UTP20, VARS1, VCP, VPS25, VPS28, WARS1, WDHD1, WDR3, WDR33, WDR43, WDR5, WDR55, WDR70, WDR74, WDR75, WDR77, WDR82, WEE1, XAB2, XPO1, XRCC6, YARS1, YKT6, YRDC, ZBTB11, ZMAT2, ZNHIT2, ZPR1
